Source: Rummagene, which extracts columns of genes from supplementary tables. Genes are given as human symbols even where the study used another organism, and not in the table's order.

Genes (7): ARID2, CDKN2A, NF1, PTEN, RASA2, SETD2, TP53
Column: emss-65345.nxml--Gene_name
Caption: The Cancer Genome Atlas (TCGA) 2,3. Data were analyzed as described previously 9 (Supplementary **Table 1**)  Melanoma driver genes that harbor at least 20% loss of function mutationsTP53NF1ARID2CDKN2APTENSETD2RASA2

Genes (814): ACTMAP, ACY1, ADCK5, ADIG, ADISSP, ADRA2A, AHSG, AKIP1, AKIRIN2, AKT1S1, ALKBH5, ALKBH8, ANGEL2, ANKRD23, ANKZF1, ANP32A, ANP32E, ANTXR2, AP1AR, AP1S2, APEH, APIP, APOE, APTX, ARC, ARF3, ARF4, ARHGAP11B, ARHGAP35, ARID1B, ARID2, ARL5B, ARL6IP1, ARL6IP4, ARL8B, ARMC1, ARMC10, ARPC2, ARPC4, ARPC5, ARV1, ASB6, ASCC1, ASPHD1, ASPN, ATAD2, ATG4D, ATP4B, ATPAF1, B2M, B3GNT4, B3GNT5, BAG2, BBLN, BEX3, BEX4, BIN3, BIRC2, BLOC1S2, BMP4, BNIPL, BOLA1, BRCC3, BRD7, BRK1, BTBD6, BTD, BTRC, BZW1, C11orf58, C16orf54, C17orf75, C1orf56, C1orf74, C7orf25, C8G, C9orf40, C9orf85, CAB39, CAB39L, CABCOCO1, CADM4, CALHM2, CBFB, CCDC122, CCDC24, CCDC28B, CCDC9B, CCL20, CCL26, CCL4L2, CCNDBP1, CCNG1, CCNQ, CD24, CD27, CD300LD, CD72, CDC42SE2, CDC6, CDC7, CDCA4, CDK5R1, CDKN2A, CDKN2AIP, CDKN3, CDV3, CEBPD, CFAP276, CFAP36, CGB5, CHAC1, CHAD, CHMP1A, CHORDC1, CHRAC1, CHRM1, CHST14, CHST3, CHTOP, CIMIP5, CIRSR, CISD2, CLEC2B, CLEC2D, CLNS1A, CLOCK, CLXN, CMAS, CMC1, CMTM4, CNIH2, CNPY3, CNRIP1, CNTD1, COMMD10, COMMD3, COMTD1, COPG2, COPS2, COPS3, COPS5, CPEB2, CRADD, CREB3, CREBL2, CRKL, CSH2, CSRP2, CST4, CSTL1, CUEDC2, CXCR6, CYB561D2, CYP2R1, CYTL1, DAPL1, DCK, DCPS, DDA1, DDHD1, DDIT4, DDX19B, DDX3X, DDX49, DEFB126, DEGS2, DENND6A, DGCR6, DHRS11, DLK2, DLX2, DNAJB1, DNAJC25, DNAJC5, DNASE1L2, DNASE2B, DND1, DOHH, DPM3, DPT, DPY19L4, DTHD1, DUSP19, DUSP6, DUSP8, DYNC2I2, DYNLT2, E2F5, EAF1, EBPL, ECD, ECI1, EEA1, EGFL8, EIF1, EIF2B1, EIF2B2, EIF2S1, EIF4A2, EIF5A2, ELK1, ELL3, ELMOD3, ELOB, ELP5, EMG1, EN1, ERAS, ERH, ERICH6B, ERRFI1, ETFB, ETHE1, ETV2, FAF1, FAM149B1, FAM174B, FAM177A1, FAM204A, FAM216B, FAM32A, FAM47E, FASTKD2, FBRS, FBXL5, FBXL6, FBXO16, FBXO2, FBXO4, FBXO46, FBXO8, FBXW5, FCHSD2, FDXACB1, FEM1B, FGFBP2, FGFRL1, FHAD1, FKTN, FLYWCH2, FOLR2, FOXD2, FOXI3, FRMD6, FTSJ1, FUT5, FUT6, FUZ, FYN, FZD2, GABARAPL2, GADD45A, GADD45B, GALR2, GALR3, GBGT1, GCC2, GCLM, GDF7, GINS1, GIPC3, GK3, GLIPR1L1, GLT8D1, GMNN, GNAT1, GNB1, GNB2, GNE, GNG12, GNG8, GNPNAT1, GNPTG, GNRH1, GNRH2, GOLGA1, GPATCH4, GPD2, GPR151, GPR15LG, GPR25, GPR37, GPR65, GPR75, GPR88, GPS2, GRAP, GSTT1, GSTZ1, GTF2H2C, GTF2IRD2B, H1-3, H3C13, HACD3, HAND1, HDAC2, HDAC3, HDGFL3, HDHD2, HECTD2, HERC6, HES1, HES7, HIGD1C, HIRIP3, HMGB3, HNRNPA3, HNRNPH3, HNRNPUL2, HOXA4, HOXC10, HOXC9, HPF1, HPS6, ICAM1, ID2, IDNK, IDUA, IFNG, IFNGR1, IFNGR2, IFNL2, IFRD1, IFT81, IL23A, IL32, IMMP1L, IMPACT, INKA1, INKA2, IRAK4, IRF3, ISCA1, ITPRIPL2, JDP2, JOSD1, KANSL1, KBTBD12, KCP, KDM5D, KIAA0513, KLHDC1, KLHDC2, KLHL33, KLRC2, KRABD4, KRTAP19-6, KRTAP19-8, KRTAP2-4, KRTCAP2, LAMP2, LAP3, LARP1B, LARP4B, LDOC1, LEAP2, LENEP, LEUTX, LGALS1, LGALS2, LIN7C, LMAN1, LONRF1, LRFN4, LRR1, LRRC23, LRRC24, LRRC37A, LRRC37A2, LRRC57, LRRTM2, LSM10, LSM12, LSM7, LURAP1L, LY6G5C, LYRM4, LYSMD4, MAGEF1, MAN1A2, MANF, MAP2K5, MAP4K4, MAPRE2, MARCHF3, MARCKS, MBD2, MBOAT7, MCAT, MCUB, MDFIC, MEA1, MED17, MED21, MED26, MEGF9, MEMO1, METTL21C, MFSD2B, MGST1, MICU2, MIS18BP1, MITD1, MMP12, MNAT1, MNX1, MPLKIP, MR1, MRAP, MRI1, MRPL17, MRPL20, MRPL22, MRPL33, MRPL55, MRPL58, MRPS7, MRRF, MSANTD4, MSX2, MTDH, MTERF2, MTG2, MTIF3, MTMR2, MXI1, MYG1, MZT2A, NAA30, NAIF1, NANP, NAP1L5, NAT8, NBPF15, NCCRP1, NCOA4, NDUFAF1, NDUFAF4, NDUFS1, NECAB1, NEDD8, NEK9, NETO2, NF1, NICN1, NIFK, NIPA2, NIPSNAP3B, NKAIN1, NKX3-2, NME5, NNAT, NOAZFP, NOMO3, NPFF, NPFFR1, NTF4, NUCKS1, NUDT11, NUDT5, NUDT8, NUDT9, NUTM2D, OBP2A, OCEL1, OLFML1, OR2T29, OR2T35, OR4F21, OSGEPL1, OXSM, P2RY14, P2RY6, PABIR1, PACC1, PACRG, PAIP2, PAIP2B, PARD6G, PARP2, PARVA, PBK, PBRM1, PCGF3, PCMT1, PCYOX1, PDCD5, PDCL, PDE12, PEAK3, PEX10, PFDN5, PGLYRP1, PHETA2, PHF13, PHF23, PHF5A, PHLDA3, PHPT1, PICK1, PIGB, PIGH, PIGL, PIGZ, PIK3R1, PLXNC1, PNISR, POFUT4, POLDIP2, POLDIP3, POLR2D, POLR2E, POLR3F, POMP, POPDC3, PPIL3, PPIP5K1, PPM1N, PPP1R12A, PPP1R14A, PPP1R2, PPP1R35, PPP2CA, PPP2R5A, PPP4R2, PPP6R3, PPT1, PQBP1, PRAMEF18, PRDX1, PRH1, PRICKLE4, PRKAB1, PRKAR1A, PRKRA, PRL, PROZ, PRPSAP2, PRR35, PRXL2C, PSAP, PSCA, PSIP1, PSMD10, PTEN, PTGR2, PTGR3, PTH, PTPN18, PTRH2, PUDP, PYDC1, QKI, QRFP, RAB11FIP2, RAB15, RAB25, RAB2A, RAC3, RAD17, RAN, RANBP9, RAP2A, RAP2C, RARRES1, RARRES2, RASA2, RASL11A, RB1, RBFOX3, RBM15, RBM18, RBP7, RBX1, RCC2, RDH5, REC114, REL, RELL2, RFC4, RFLNB, RFXAP, RGCC, RHOF, RINT1, RMC1, RMND1, RNASE6, RNF141, RNF169, RNF170, RNF41, RNLS, ROGDI, RPA1, RPE, RPL11, RPL22, RPL38, RPL5, RPP14, RPS14, RPS20, RPS23, RPS27L, RPS4Y1, RRP7A, RS1, RSRP1, RTKN, RTKN2, RUMY4, RUSC1, RWDD2A, RYBP, S100A6, SAAL1, SAMD1, SAMTOR, SARNP, SAT1, SCD, SCLT1, SEC22A, SEPTIN10, SERINC4, SET, SETD2, SFXN1, SGSH, SH2D2A, SHARPIN, SIAH1, SIKE1, SIT1, SLC15A4, SLC16A4, SLC18A3, SLC25A42, SLC33A2, SLC35C1, SLC35E2B, SLC35F5, SLC35G1, SLC39A11, SLC71A1, SLITRK2, SLK, SMAP1, SMS, SNAPC5, SNRK, SNX21, SOWAHD, SOX21, SOX3, SP3, SPACDR, SPAG8, SPAST, SPATA12, SPATA45, SPATA46, SPATA9, SPC25, SPIN3, SPINK2, SPMIP3, SPRED1, SPRTN, SPSB3, SRA1, SREK1IP1, SRP72, SRSF9, SSB, SSC5D, SSR4, STARD10, STH, STK11, STOML1, STX2, STYXL1, SUCNR1, SUPT4H1, SUPT7L, SYCE1L, TAF13, TAF1B, TAFA5, TAGLN, TAGLN2, TAOK1, TAS2R46, TAS2R50, TBC1D10A, TBC1D7, TDRP, TEDC1, TERB1, TEX29, TGDS, THAP3, THAP7, THOC7, TIGD1, TIGD4, TIGD6, TIGD7, TIMMDC1, TM2D2, TM2D3, TM4SF19, TMCO2, TMEM101, TMEM11, TMEM121, TMEM140, TMEM185A, TMEM200B, TMEM208, TMEM243, TMEM47, TMEM50A, TMEM54, TMEM9, TMF1, TMPRSS5, TNFRSF6B, TNIP2, TNP2, TOMM20, TP53, TP53I3, TP53INP2, TRAM2, TRAPPC4, TRAPPC6B, TREH, TRIM72, TRIP4, TRMT10B, TRMT61A, TRPC1, TRPT1, TSPO2, TSSK6, TXLNG, TXNL1, UACA, UBA5, UBA52, UBAP1, UBE2E2, UBE2H, UBL3, UGCG, UNCX, UNG, UQCRFS1, URAD, UROD, UROS, USE1, USP45, UXT, VAMP1, VDAC1, VDAC3, VHL, VMAC, VPS4A, WBP1, WDR54, WDR73, WNT7A, WRNIP1, WTAP, XRCC3, XYLT2, YDJC, YPEL2, YWHAZ, ZBTB2, ZBTB34, ZBTB48, ZCCHC3, ZCCHC9, ZFP28, ZFP36L2, ZFX, ZFY, ZKSCAN8, ZMAT1, ZMYND11, ZNF214, ZNF24, ZNF350, ZNF37A, ZNF382, ZNF383, ZNF385A, ZNF416, ZNF510, ZNF575, ZNF596, ZNF654, ZNF784, ZNF787, ZNF805, ZNF841, ZSWIM1
Column: NIHMS65345-supplement-Supplementary_table_2.xlsx-Sheet1-501_combined_samples
Caption: exome/genome sequence of 501 melanomas from various sources including The Cancer Genome Atlas (TCGA) **2**

Paper: PMC4954601
